Paper: PMC12417969 (part 2 of 2)
Gene lists read by software from the paper's tables and supplementary files (Rummagene). Names were converted to human gene symbols, whatever the organism studied; row order is not kept.

Column: BRB3-15-e70857-s001.pdf-60-NXPH3
Genes (62): ABCC10, ARSK, C1QTNF5, CD74, CHSY1, COL15A1, COL20A1, COL25A1, CPM, CPS1, ECE1, ERMAP, F2RL2, FBP1, FCRL5, FZD3, GABRB2, GHR, GRM6, H1-0, HS3ST1, HSD11B1, IL13, IL33R, ITGB5, ITPR2, KLRK1, LAMP1, LTF, MEFV, MGAT4A, MGST3, MUC5B, NRXN3, NUCB1, OR2M7, OR52B6, OR5P3, OTOS, PADI1, PDE4C, PLTP, POR, PPID, PROM1, PTH2R, RFPL4B, RNLS, RYR3, S1PR4, SBK3, SCARA5, SDR42E2, SECTM1, SLC10A6, SLC16A11, SLC25A17, SLC28A2, SLCO1C1, TXNDC15, UGT1A6, WNT3

Column: BRB3-15-e70857-s001.pdf-61-HRH3
Genes (63): ABCC6, ACE, ADCYAP1R1, AGBL2, AKR1B15, APH1B, CA7, CAPN8, COL9A3, CRYZ, CX3CL1, CXCL12, CXCL14, DECR2, DUSP1, EIF2AK4, EPOR, FCAR, FGF10, FPR1, FSHR, GGCX, GPR146, GPR6, GRIA1, HNRNPUL2, HTN3, HTR3D, IFNA14, IL17RE, ITGA7, KCNA2, LATS1, MALT1, MAPK9, MAS1, MET, MGMT, NAXE, NTNG1, PARP15, PARP3, PCDHA2, PLCH2, PPAT, PRKAA2, PROK1, PSMB2, PTAFR, PTGS1, QPCT, SIRPB1, SLC22A16, SLC22A2, SLC25A47, SMPD1, SPINK5, SPOCK3, STIM2, TMEM9B, TRH, TRPA1, UHMK1

Column: BRB3-15-e70857-s001.pdf-62-OR2W6P
Genes (62): ABCA9, ACKR5, ADAM20, ADCY6, ADM, APLNR, C1QTNF9, CAPN12, CAT, CCL2, CCNE1, CCR10, CER1, CNGA3, CSNK1G1, EGLN1, EPHB3, GLRA1, GNS, GPR162, HSP90AA1, IL36R, IL36RN, INPP5B, INPP5D, KBTBD7, KLHL6, KLHL8, LGALS3, LGALS8, LTC4S, MAPK4, MDM4, NPLOC4, OGN, OR51V1, OR52L1, OVCH2, P4HA1, PDGFC, PHYKPL, PIN1, PPT1, PRPF4, RNASE7, RPS27, RPS6KL1, SAA2, SEMA3D, SIK2, SLC1A2, SLC6A3, SPARC, SPRYD7, STEAP1, TAFA4, TPTE2, TUBA1A, TUBAL3, UCN3, UTS2R, XCL2

Column: BRB3-15-e70857-s001.pdf-63-METAP2
Genes (64): ACHE, ANTXR1, APOA5, ATP1B2, BOC, BPIFC, CD207, CD209, CDH5, CDKN3, CELA1, CFH, COL13A1, CST3, DDX1, DLD, DUSP22, ENPP2, EPHX1, F10, FDCSP, FGL1, FKBP1B, FXYD2, GRIN2A, GRM8, GSTK1, HHIP, HSD17B7, IL18R1, KDR, KLHL21, LAMC2, LCT, LRIT2, LTBR, MEPE, NDUFAF6, NOS1, NPW, NUAK1, OR2L2, OR6J1, PRKD1, PRKD2, PSMB5, PTPN18, PTPRE, QDPR, RPN2, SCD, SCGB3A2, SERPINA5, SLC16A3, SLC25A31, SLC25A39, SLC4A7, SPON2, SPR, SREBF2, TMPRSS7, TNFRSF12A, TUBB6, UGT2B7

Column: BRB3-15-e70857-s001.pdf-64-TUB
Genes (62): ABCB8, ADAMTS1, ADAMTS14, ADCY1, ADCY2, AMPD1, APCS, BGLAP, C6orf120, CACNA1I, CADM3, CHIT1, CHL1, CPT1A, CYP4F12, DDI1, DPP4, DRD4, DYRK1B, EGF, ENC1, EPHB4, ESR2, FKBP14, GALNT1, HDC, HSD17B13, IFNL2, IL3, KCNA5, KCNH5, KCNQ5, KISS1, LAIR1, LEPR, MAN2A2, MMP23B, MUCL1, NCOA3, NDUFS3, NOS2, OR2M5, OR4F6, OR4N5, P2RX7, P3H3, PAK6, PARP11, PLA2G2C, PLA2G4A, PLEK, PLOD1, ROR1, RTN4IP1, SLC12A3, SLC25A10, SLC25A27, SLIT3, SNRK, TMPRSS11A, TRIM58, TRPV3

Column: BRB3-15-e70857-s001.pdf-65-OR2M4
Genes (62): AAK1, ADAM8, APLP1, ATP2B2, C1S, CALCRL, CAPN15, CAPNS1, CHRND, CHST2, CHST6, CHUK, CLCN2, CLK1, CPT2, DAPK2, DMBT1, EFEMP1, ERBB4, FGF9, FGFBP3, FKBP4, FKRP, GAS6, GLRX3, GNPTG, GPR39, GRIK3, HTR2A, IL34, ITGB2, ITPR1, KCNS3, L3MBTL1, LAMA3, LIPI, LTBP4, MAPDA, MKNK1, MTCH2, MUC16, MUC2, NMUR1, NOX4, NTS, OR9I1, PNLIPRP1, PPP5C, PRSS54, RDH11, RECQL, RNASE6, RTN4R, SCG2, SCG5, SEMA4B, SGPL1, SLC25A29, SLC40A1, TMIGD2, TRIM69, TRPC4

Column: BRB3-15-e70857-s001.pdf-66-QARS1
Genes (63): ABCA13, ADA, ADAM10, ADAMTS6, ADGRA1, ADORA2A, AGT, ANGPT1, BBOX1, CALCR, CDK6, CFTR, CNDP1, COL8A1, CRH, CTDSP1, CYP3A43, EIF4E, EMILIN3, F11R, FAS, FUCA2, GFM2, GNRHR, GPR12, GSTT2B, HTR3B, IK, IL6ST, KLHL2, KLRC2, LEFTY1, LIPG, MAP2K2, NAALAD2, NAT2, OBSCN, OR52J3, OR8A1, PAOX, PIK3CG, PLA2G15, PRKCB, PRKCE, PSMG3, RDH14, RIOK3, RYR2, SIGMAR1, SLC16A14, SLC17A3, SLC22A7, SLC2A12, SLC2A9, SLC5A1, SMR3B, SVOP, TNFRSF10A, TNFSF4, TRPM7, TRPV2, VIP, VIT

Column: BRB3-15-e70857-s001.pdf-67-ARSA
Genes (63): ABAT, ABCA8, ADRA1B, ALDH1B1, BIRC2, BRDT, C3, CA10, CA8, CATSPER1, CCNA2, CD48, COPA, DCXR, DDO, DHFR, DHRS13, ESAM, GPR61, HLA-DPB1, HSD17B14, HTRA1, KISS1R, KL, KLKB1, LACTB, LAMB2, MAP2K5, MAP3K4, MORC1, NID1, NOS3, NR1H2, OR1A1, OR2T33, OR2T4, OR5B3, PARP9, PDE4B, PDIA2, PELO, PLCH1, PLCL2, PPM1B, PSCA, PTPMT1, RDH10, RNPEP, RPS6KA2, SHBG, SLC60A2, SLC6A1, SPINK2, SUPT16H, TAAR6, THBS4, TKT, TNFRSF10D, TRPM2, TTL, TUBA3D, ULBP1, VIM

Column: BRB3-15-e70857-s001.pdf-68-SCN2A
Genes (62): ABCD2, ADH7, AGRN, AMY1B, AMY2A, ATP1A1, AURKAIP1, BCR, CA14, CBR3, CD40, CHI3L2, CHRNA7, CHST3, CLCN6, COL11A1, CRHR2, CTLA4, CYP4A22, FGF5, GLP2R, GSK3B, H1-4, H3-3A, HLA-B, HMGCR, IFNGR1, IL17RC, IRAK2, JAK1, KCNG4, KCNK5, MCAM, MFAP1, MMRN1, MMRN2, NPPA, OR2W3, PDE10A, PDXDC1, PKD2L1, POMC, PPP3CA, PRKG2, PRNP, PSMA7, PTGFRN, PTPN22, PTPN23, RGR, ROR2, SENP6, SLC25A48, SPRYD3, SRPK2, STK39, TAB2, TAFA3, TNK1, TRIM35, VKORC1, YES1

Column: BRB3-15-e70857-s001.pdf-69-LMNA
Genes (63): AIFM2, ANGPTL1, APOA1, BDNF, CD1D, CD59, CNTN2, COL24A1, CR1, CRTAC1, CST6, DDOST, ENDOD1, EPRS1, FEN1, FLRT1, GGPS1, IL10RA, IL20, ITIH5, KCNK2, KLRB1, LAD1, LRRC55, MICAL2, MMP21, MMP7, MR1, MTMR2, NECTIN4, NPFFR1, NRDC, NRXN2, OR10A2, OR2AT4, OR2T2, OR51B4, OR52A1, OR52A5, OR52B2, OR52N2, OR5P2, PATE2, PLA2G1B, PLA2G2F, PPME1, PRAP1, PRCP, PRKG1, RXRG, SCT, SELPLG, SERPINC1, SIDT2, SLC9A1, ST14, STYXL2, SYT15, THY1, TSG101, TXNRD1, VWA2, VWA5A

Column: BRB3-15-e70857-s001.pdf-70-PLCZ1
Genes (64): ADAM11, ADGRG3, AIPL1, ALDH1A3, ANG, BCL2L10, BCL2L2, CACNB3, CD300LG, CDK12, CHRNE, CILP, CNTNAP1, CSNK1A1L, CSNK2A2, DCD, EFNB3, EPB42, ERBB2, ERBB3, ERN1, FES, FKBP11, GALK1, GALR2, GREM1, HRH4, IFNG, KCNA6, KLHL1, MAP3K9, MAST1, MC2R, MLH3, NAE1, NID2, NQO1, NTF3, OR1D4, OR2C1, OR7C2, PARP2, PDE6G, PRSS21, PRSS36, PSEN1, PSMA4, PSMB6, RDH12, RSPRY1, S1PR2, SACS, SEZ6L2, SLC22A17, SLC25A11, SSTR5, TGM7, TIMP2, TK1, TPSD1, TRIM72, TUBA1C, TWSG1, VRK1

Column: BRB3-15-e70857-s001.pdf-71-OR10H5
Genes (59): A1BG, ALCAM, ASIP, ATG4B, ATP4A, BMPR2, CA11, CBR1, CD302, CD37, CD70, CDC25B, CFLAR, CPO, DEFB127, DHRS9, DUSP11, DUSP18, EIF2AK3, ELAVL1, EPHA4, FN1, GDF15, GFPT1, GNRH2, GYPC, HNF4A, IFNL1, IL12RB1, ITGAV, KCNB1, KCNJ4, LAMA5, LIG1, LILRA5, LMTK3, MAP3K10, MBOAT7, MUC13, MYLK, MYO3B, P2RX6, PDE6D, PIGT, PLSCR1, PSPN, PTPRA, S100B, SDC4, SEMG1, SIGLEC5, SLC19A1, SLC25A36, SLC7A10, SNAP29, SPINT2, STK17B, SYNJ1, TSPEAR

Column: BRB3-15-e70857-s001.pdf-72-AGTR1
Genes (62): ADAM18, ADGRF1, ADH1B, AGBL3, AGER, AGGF1, AGR2, CAPN7, CCN6, CDC25A, CDCP1, CNTNAP2, COL14A1, CYP2U1, DGAT1, EGFR, ENPP6, FGF20, GCLC, GLP1R, GNRH1, GPR78, GPX5, H3C4, HBEGF, HCRTR2, IDO1, ITGA2, KLHL5, LIMK1, MAP3K7, MAPK13, MAPK14, MGAM2, NDFIP1, NKTR, NPSR1, NR1D2, PCYOX1L, PF4, PF4V1, PTH1R, PXK, RXFP3, SERPINB6, SFTPC, SLC12A7, SLC22A14, SLC6A7, SLC75A1, SMO, STK31, SVOPL, TAS2R16, TFRC, THRB, TLR10, TNFRSF11B, TPBG, TRIM41, UCHL1, VEGFC

Column: BRB3-15-e70857-s001.pdf-73-POLB
Genes (62): ABCA1, ABCC9, ACRBP, ADORA1, AKR1E2, ANGPT2, ANGPTL2, ASPN, CACHD1, CCKBR, COL16A1, CYP2J2, DEFA4, DUSP10, FIBCD1, FIBIN, GBA2, GSTP1, GUCA2A, HABP4, HHAT, HSD17B3, IFNA10, ITGA8, KDM4C, KLHL9, LIPJ, LIPN, LRRK2, LYN, MAP3K21, MRGPRF, NBL1, NR1I3, OLFML2A, OR13C8, OR1J2, OR1L3, OR1N2, OR1Q1, OR2T34, OR5C1, P2RX2, P2RY2, PAK1, PAPPA2, PDE7A, PLA2G2A, PLCE1, PTPRD, RORB, RSPO1, S100A13, SGK3, SLC15A4, SLC5A8, SOAT2, SRGN, TGFBR3, TNFSF15, TRIM5, TYSND1

Column: BRB3-15-e70857-s001.pdf-74-ERCC5
Genes (61): ABCB11, ACP5, ADA2, ADAMTSL3, ADCY9, APOC2, APRT, ARSG, BACE2, CBLN1, CD300LF, CD33, CD8A, CGB5, CHRNA4, CHRNA5, COL6A1, CXADR, DNAJB11, FFAR1, GALR1, IL1R1, IL37, ITGB4, KCNJ14, KLHL23, KLK8, LBP, LHCGR, MAP2K1, MAST3, MERTK, MFSD12, MGLL, MRC2, OLFM4, OR7A5, PGLYRP1, PHOSPHO1, PNMT, PROKR2, PVR, RAF1, RBCK1, RESP18, RLN3, SERPINB2, SIK1, SLC7A9, SMCHD1, SPNS2, STK24, STYX, SUCNR1, SUMF1, SV2B, TMX3, TPSB2, TRIB3, ULK4, VASN

Column: BRB3-15-e70857-s001.pdf-75-GPX1
Genes (63): ABL1, ADGRL1, ADH5, AGA, AGBL4, AMY1A, BAK1, BRD3, CBR4, CD244, CDH3, CELSR2, CPQ, CTSB, DUSP8, EGLN3, EMC10, EPHA5, EXTL2, FGFR1, FREM3, FSHB, GMNN, GPR63, GSN, IGF2R, IL33, LRIG3, LTBP3, MCHR2, ME1, MOXD1, MTTP, OMD, OR1I1, OR2A42, OR5M8, OR6F1, PARM1, PPWD1, PRKCD, PRKCSH, PRSS3, PRSS55, PSMA6, ROS1, SEMA3C, SERPINB1, SFRP2, SFRP5, SLC45A3, SLC9A3, SLC9C2, SLCO3A1, SMPDL3A, STK32B, TDO2, TFPI2, TIE1, TLR4, TLR6, TNNI3K, TPMT

Column: BRB3-15-e70857-s001.pdf-76-PDIA6
Genes (63): ACP6, ADAMTS5, ADH1C, ATF1, CASP9, CDK9, CFI, CLCNKA, COL11A2, COL21A1, COL23A1, COL27A1, CTSH, CTSO, CYP2D6, DNAJC16, DUOX2, DUSP5, EEF2K, EEPD1, EFNA1, EPYC, ERBIN, FCRL2, FGFR3, GLI2, KCNC4, KCNK3, LILRB2, LY96, LYPD5, LYZL4, MBOAT1, MTAP, MUSK, NTSR2, NUP210, ODAM, OR1E1, OR2AG2, OR51E1, OXER1, PGLYRP4, PLA1A, PYGB, ROCK1, SCN5A, SCNN1D, SLC10A5, SLC13A3, SLC1A6, SLC25A23, SLC25A34, SLC6A20, TEC, TECTA, TNFRSF25, TNKS, TOP1, TRIM25, UGT2B17, UPK3A, WNT5A

Column: BRB3-15-e70857-s001.pdf-77-HDGF
Genes (62): ABCC8, ABCD3, ADK, ADRA2A, AKR1A1, AKR1C1, ALOX5, ALPL, ATM, ATP1A4, BPNT1, CACNA1E, CAPN2, CASP4, CD34, CDCP2, CISD1, CLCA2, COL8A2, CYP2C19, CYP2E1, FCGR2A, FCGR2B, FGF8, FMO3, FMO4, GPR37L1, GPR52, GPX7, ITIH2, KCNJ1, LGR6, MARK1, MATN1, MMEL1, MPL, MTR, MUC15, MUC5AC, OR13A1, OR14A2, OR2T1, OR52M1, OTOG, PAMR1, PDCD4, PDGFD, PIGK, PLA2G5, PRELP, PRG4, PRTFDC1, PTPRC, RBP4, SCN3B, SLC37A2, SLC5A12, SLK, SMPDL3B, TAS1R1, TRIM21, ZRANB2

Column: BRB3-15-e70857-s001.pdf-78-TRIM68
Genes (63): ABCD4, ADAM21, AIP, ALDH3B1, ANGEL1, CAPN1, COCH, COQ6, CRY2, CYP27B1, FBN1, FGF6, FNTB, FOLH1, GANC, GPR68, GRIN2B, HEXA, IL16, IRAK4, ITGB7, KLHL28, MGP, MYH6, NFKBIA, NR2C1, OR4C13, OR4F15, OR5B2, OR9Q1, P2RY6, PIK3C2G, PIP4K2C, PLA2G4B, PLCB2, PRB4, PRIMA1, PRKAB1, PTGDR2, PTHLH, PYGM, RDH16, RORA, SDR9C7, SEMA7A, SERPINE3, SERPINH1, SLC12A6, SLC22A6, SLC22A9, SLC25A15, SLC25A22, SLC25A30, SLC6A15, SLCO2B1, TGFB3, TRHDE, TUBA1B, TXNDC16, UBE2N, UCP2, WNT11, YAF2

Column: BRB3-15-e70857-s001.pdf-79-NTRK3
Genes (64): ABCA3, ADORA2B, ANGPTL6, AQP4, AXL, BAX, CACNA1H, CACNB1, CACNG5, CCL8, CETP, CGB2, CHST5, CLEC11A, CLEC3A, CNDP2, CRHR1, CSNK1G2, CXCL16, CYP2F1, CYP2S1, DAPK3, EBI3, EIF4A1, FUT1, GCGR, GPR4, GPRC5B, H3-3B, HAGH, HAMP, HIPK4, HSD17B2, IL21R, KCNN4, KDSR, LMTK1, MADCAM1, MYDGF, NCAN, NFATC3, NLK, NOD2, NTN3, P2RX1, P4HB, PEPD, PLD2, PLSCR3, PSG1, PTGER1, PTPRM, SCN1B, SERPINB11, SGSH, SHPK, SLC5A10, SLC7A6, TK2, TPSAB1, TRPM4, WFIKKN2, WNK4, XYLT1

Column: BRB3-15-e70857-s001.pdf-80-KLK6
Genes (61): ABCA12, ACVR2A, ASIC4, BOLA3, C1QL2, CACNG6, CAPN13, COL4A4, COL6A2, CRELD2, DNAJC10, DPP10, DUSP15, DUSP19, ECEL1, EDN3, EPCAM, ERG, FABP1, FBLN1, FBN3, FCER2, GPR35, IFNAR1, IL1A, IL2RB, IL36G, KIR2DS4, KLK10, KLK14, KLK3, KYNU, MAP4K3, MAPK11, MMP24, NRXN1, NT5C1B, PAK5, PASK, PCSK2, PDE9A, PDGFB, PI4KA, PMS1, PPIG, PRADC1, PRKCG, PRKD3, SERPIND1, SFTPB, SIRPA, SLC37A1, SLPI, TAB1, TACR1, TBC1D23, TP53I3, TRIB2, TSPO, UGGT1, WNT10A

Column: BRB3-15-e70857-s001.pdf-81-BTLA
Genes (63): AADAT, ADAMTS3, ADIPOQ, ADRA2C, ARSI, BMP3, BTD, CAMK2A, CATSPER3, CCK, CCR8, CNOT6, CPB1, CPE, CXCL6, DCK, DKK2, DNASE1L3, EPHB1, FBLN2, FBN2, FGFRL1, FLT4, FSTL4, GABRA1, GABRB1, GABRG1, GAK, GFRA3, GLRB, GP5, GPM6A, GRK4, GSTCD, GUCY1A1, HPGD, HTR3C, IL17RB, ITIH4, LIFR, LMCD1, MAN2B2, MTNR1A, MUC4, NEK10, NEK11, OR5K1, OSTN, OTOL1, PRSS12, RHO, SPSB4, SRD5A3, STATH, TIMP4, TLL1, TLR2, TMPRSS11F, TOP2B, TXNRD3, UCP1, UTS2B, WNT8A

Column: BRB3-15-e70857-s001.pdf-82-C9
Genes (61): AHCYL2, AQP1, BHMT2, BRPF3, BTN2A1, C7, CAPN11, CD164, CDK14, CDK5, COLEC10, COXFA4, CYP11B1, CYP3A4, DERL1, EDN1, EIF2AK1, EPHA1, FZD9, GABRR1, GABRR2, GLO1, GPC2, H4C3, HSP90AB1, INHBA, ITPR3, KCNQ3, LAMA2, LNPEP, LRRC17, MEP1A, MGAM, MUC3A, MYLK4, NAMPT, NT5E, OR2A7, OR2B2, OR9A4, PDE7B, PI16, PPIL6, PRKAA1, PRSS37, SHH, SLC22A1, SLC22A3, SLC25A32, SSC4D, ST3GAL1, STX1A, TAAR9, TNFRSF21, TTBK1, TUBB2B, TXNDC5, UPP1, VCAN, VKORC1L1, WNT16

Column: BRB3-15-e70857-s001.pdf-83-NRBP2
Genes (64): AKR7L, ALDH1A1, AMY2B, ATP1B1, BMP8B, CA2, CASQ2, CCNE2, CD84, CELA3B, CHRNB2, CTSV, DHRS3, DRAXIN, DUSP23, FKBP15, GALNT2, GSR, IARS1, IARS2, ICMT, IFNK, IFNW1, IL11RA, INSL6, KDM1A, LAMB3, LCN1, MAPK15, MSR1, MYORG, NPPB, NRG1, NTRK2, OBP2B, OLFML3, OR13C4, OR13C9, OR13D1, OR13F1, OR1L1, OR1L4, OR2L13, OR2L3, OR2T8, PARP10, PGD, PLAT, PTGES, PTPRU, RNASEL, SARAF, SLC1A7, SLC25A24, SLC25A25, SLC25A44, SLC27A4, TGFBR1, TLN1, TNFRSF10C, TOR2A, TSTD1, TYRP1, UTS2

Column: BRB3-15-e70857-s001.pdf-84-ADGRL2
Genes (63): ABCC3, ABCG4, AMPD3, CALCB, CAMKK1, CBLN3, CD151, CD81, CDC7, CDH1, CES2, CHGA, CHRNB4, COL4A2, CTSD, CTSF, EBPL, EDNRB, GANAB, GPC6, GPR26, GPR83, IGF2, IL23A, IL2RA, ITGAD, ITGB1, KRT19, LPAR3, LRRK1, MC1R, MCOLN2, MMP17, MRGPRE, NALCN, NCOR2, NOX5, NPS, NXPE1, OPN4, OR2D2, OR52E4, P2RX4, PYGL, RANBP10, RNASE2, SERPINF2, SFTPD, SLC12A1, SLC2A13, SLC2A5, SLC7A7, SLCO1A2, SPX, SSTR1, STK32C, SULT1A3, TMEM25, TMPRSS5, TRIM6, UCHL3, WNT8B, WT1

Column: BRB3-15-e70857-s001.pdf-85-CA4
Genes (64): ABCA10, ADCY3, ADGRE5, APOC1, ATIC, AURKC, CD80, CELSR1, CSNK1E, CYB5R3, CYP27C1, CYP4F3, DMPK, EMID1, ENTPD6, FBLN7, FPR2, FSD1, GNLY, GPR156, GRK3, IFNGR2, IGFBP5, IL10RB, ITGA4, KCNG1, KCNJ3, KLHL26, KLHL29, KLK13, KLK2, KLK5, MARS2, MC3R, MCOLN1, MFSD6, MICAL3, NMS, NOTUM, NRTN, NTSR1, OR7C1, OR7D2, PDCD1, PLA2R1, SCTR, SEMA6B, SERPINB8, SERPINE2, SLC16A6, SLC25A1, SLC25A12, SLC25A41, SLC4A5, SLC5A4, SPP2, TAFA5, TFF1, TRIM65, TUBA8, TUBB4A, TXN2, TYK2, XBP1

Column: BRB3-15-e70857-s001.pdf-86-IL20RB
Genes (63): ABCF2, ADAMTS9, ADGRF4, ALDH7A1, ASIC3, ATP13A5, AZGP1, BPHL, BTN2A2, BTN3A2, BTNL3, BTNL8, CPA2, CSF1R, DCLK3, ENPP5, EPDR1, F2RL1, FAM20C, FARS2, FAT1, GLB1, GPLD1, GPR160, GPX3, GSTA3, GYPE, HDAC2, HMMR, IGFBP7, IL20RA, KEL, LPA, MAN2A1, MGST2, MITF, MLN, MTRR, NCEH1, NDNF, PAK2, PDE6B, PDIA4, PDZD2, PLK2, PMPCB, PPARD, PRIMPOL, PRSS35, REV3L, RIPK1, RNASET2, SLC17A5, SLC29A1, SLIT2, SPARCL1, THBS2, TNK2, TRIML2, TRPV5, ULBP2, WDR1, XCR1

Column: BRB3-15-e70857-s001.pdf-87-GCK
Genes (64): ABCC4, ANGEL2, ANGPTL5, AOPEP, ASTL, BACE1, BMPR1B, CA13, CALR, CAPN9, CD109, CEP41, CFC1, COL5A1, CXCL13, CYP2A7, CYP46A1, DCPS, DPYD, FKBP9, FKTN, GPR85, GPRC5D, GPX8, HERC1, IGFL1, IL15RA, IL32, KIF11, LMTK2, MASP1, MFAP2, MPST, MTMR7, NAT1, NR2F2, OMG, OPRK1, OR4F21, OR52N5, PCOLCE2, PCSK1, PIK3CB, PLAUR, POLE, PRPSAP2, PRRT3, PSAP, PSMA2, PTGR1, S1PR3, SCN2B, SIRT3, SLC15A3, SLC22A13, SLC46A2, SLC49A3, TAC1, TPCN2, TRHR, TRIM17, TXN, UBA6, VAMP2

Column: BRB3-15-e70857-s001.pdf-88-IGFBP2
Genes (64): ABL2, ALDH4A1, AMPD2, APH1A, APOBEC3G, APOL1, ARNT, BCL2L13, BICD1, BOLA1, CCN5, CCND3, CD247, CDK11A, CORT, CPA4, CPA5, CR2, CTRC, CYP1B1, DAGLB, DPT, ECM2, EPHA3, F5, FASLG, FCGR2C, FCRL6, GSTM4, GSTM5, H3C14, H3C15, HCN3, HIPK1, HSP90B1, ITLN1, ITLN2, KCNA10, KCND3, LAMC3, LPL, MCL1, MPZ, ODR4, OR2T10, PDE1C, PEBP4, PENK, PIP5K1A, PLD1, QRFPR, RGS4, S100A12, S100A8, S100A9, SCARB1, SELL, SLC16A4, SLC22A15, SLC6A17, SOAT1, TGM5, TNN, VCAM1

Column: BRB3-15-e70857-s001.pdf-89-CFHR1
Genes (64): ABCA4, ABCC2, AKT3, AVPR1B, AZIN2, BIRC3, C8B, CACNA1S, CACNB2, CASP1, CASP12, CASP5, CD55, CDNF, CLCA4, COMTD1, COQ8A, CRB1, CYP2C8, CYP4X1, CYP4Z1, DSTYK, F3, FGR, FUCA1, GPR3, GRID1, HKDC1, HPSE2, HSPG2, HTR1D, KCNK18, LEFTY2, LGI1, LIPF, LRP8, MUC6, NEK2, OAT, OPN3, OR14K1, OR2T3, PARP1, PCSK9, PDE6C, PGR, PM20D1, PPIF, PRLHR, PTPN20, PTPN7, PTPRF, RPS6KC1, SLC18A3, SLC25A16, SPOCK2, TESK2, TINAGL1, TNFRSF14, TNFRSF9, TP73, TXNDC12, VSIR, WNT9A

Column: BRB3-15-e70857-s001.pdf-90-WEE1
Genes (60): ABCB9, ACVR1B, ADAMTS8, ADGRD1, BRSK2, CAMKK2, CAPN5, CBLIF, CD82, CDC42BPG, CHRDL2, CIT, CMKLR1, CXCR5, DEFB108B, DRD2, FGF23, FOLR1, FZD4, GRM5, GUCY2C, HDAC7, IGFBP6, KCNC1, KLRD1, KRT18, MAP3K11, MPZL3, NELL2, OLR1, OR10G6, OR10Q1, OR2D3, OR4C6, OR51I2, OR52D1, OR52E8, OR52H1, OR52I2, OR56A4, OR8G1, PCSK7, PDE1B, PDE2A, PLCB3, PRB3, PRMT3, RELA, RELT, RTN3, SAA1, SAA4, SCGB1C1, SCGB1D2, SCGB1D4, SIK3, SLC67A1, STK38L, TRIM49B, TULP3

Column: BRB3-15-e70857-s001.pdf-91-SUOX
Genes (63): ABCC1, ADAMTS7, ADCY4, AKT1, ALDH1A2, BDKRB2, CCNA1, CCNB2, CD276, CDK17, CPB2, CTSG, CYP11A1, DHRS1, DUOX1, DUT, ERN2, FBLN5, FGF7, GALC, GPX2, GZMH, HHIPL1, HSD17B6, ISLR2, KCNC2, KERA, LATS2, LCTL, LGMN, LINGO1, LYZ, METRN, MOK, OR11H4, OR6C76, OXGR1, PPIB, PTGER2, PTPRQ, RABGGTA, RB1, RHCG, RIPK3, RNASE4, RPS6KA5, RXFP2, SENP8, SERPINA1, SERPINA6, SERPINA9, SLC10A1, SLC25A3, SLC7A8, SMAD3, SMG1, SPRYD4, TAPBPL, TMX1, TNFRSF17, VWA3A, VWF, WFIKKN1

Column: BRB3-15-e70857-s001.pdf-92-SCNN1G
Genes (64): ABCC12, ACLY, ADAMTS18, ADCY7, AGRP, ALOX15, ALOX15B, CA5A, CACNG4, CCL17, CCL22, CD19, CES4A, CRISPLD2, CSH1, CSH2, DHRS7B, GFOD2, GPRC5C, GRN, HASPIN, HP, HSD11B2, HSD3B7, ICAM2, IL4R, ITFG1, ITGB3, KCNAB3, KCNJ16, KLHL36, MAP2K4, MBTPS1, MYLK3, NETO2, OR1D2, OR1E2, OR3A3, PDK2, PLK1, PMP22, PPY, PRSS53, PYDC1, PYY, SBK1, SLC43A2, SLC5A11, SLC6A2, SLC7A5, SLC9A5, SOST, SPHK1, SPN, ST3GAL2, STAT5B, TLK2, TMEM94, TRAP1, TRPV1, TUBG2, ULK2, WWOX, ZACN

Column: BRB3-15-e70857-s001.pdf-93-CSNK1D
Genes (64): ABCA7, ADAM17, BCL2, BST2, CACNG7, CALM3, CD22, CD320, CHST8, COL5A2, CRLF1, CYP2A6, DMKN, FAP, FLT3LG, FPR3, GAPDHS, GPX4, GRP, HPN, HSD11B1L, ICAM3, IFI30, INSR, ITGA6, JAK3, KCNG2, KLK15, LGALS7, LGALS7B, LILRA6, LILRB4, LIPE, LMAN1, LY75, LYG2, MAN2B1, MAP3K2, MARCO, MATK, METAP1D, MIA, NAPSA, NECTIN2, NFATC1, OR10H1, PSMD14, PTPRS, PXDN, RETN, SBSN, SERPINB10, SERPINB5, SIGLEC10, SIGLEC11, SLC25A35, SLC5A7, SLC67A2, SLC9A2, TBXA2R, TLK1, TNFRSF11A, TTN, TULP2

Column: BRB3-15-e70857-s001.pdf-94-HSPD1
Genes (62): ACP1, ADRA1D, AGBL5, APOBEC3A, BMP2, CAPN10, CASP8, COL18A1, CPT1B, CPXM1, CSF2RB, DGCR6, DNMT3A, DNMT3B, GALR3, GART, GDF7, GFRA4, GNAS, GPBAR1, GPC1, HLCS, HMOX1, HTR2B, HUNK, IFNAR2, INHA, KCNG3, KCNQ2, LIF, MATN3, MATN4, MMP11, MYLK2, NAGA, ODC1, OSM, PCK1, PLA2G3, PLGLB2, PPIL2, PREPL, PTGIS, PTK6, PTPRN, SDC1, SGK2, SLC16A8, SLC4A11, SPEG, SRC, STK35, STK4, TCN2, TGFA, TMPRSS6, TUBB1, TXNDC9, TYMP, WNT6, XPNPEP3, ZAP70

Column: BRB3-15-e70857-s001.pdf-95-ADGRG7
Genes (64): AADACL2, ABCF3, ADH6, ATP13A3, CACNA2D2, CASP6, CASR, CCR4, CCRL2, CD200, CD200R1, CD38, CHRD, CLDN18, CLEC3B, COL7A1, COLQ, CX3CR1, CXCR6, CYP8B1, DCLK2, ENPEP, EPHA6, EXOG, GBE1, GFM1, GHRL, GPR149, GRM7, HDAC11, HRH1, HTR3E, HYAL1, IL15, KNG1, LRRN1, MFSD1, NECTIN3, NEK4, NISCH, NOCT, NPNT, NR1I2, NR2C2, NR3C2, P2RY1, P4HTM, PDE5A, PLCD1, PLSCR2, PLXNB1, PTX3, RARB, RPN1, RRH, RYK, SCN11A, SLC25A38, SLC9A9, TNFSF10, TNNC1, TRPC3, UMPS, WNT7A

Column: BRB3-15-e70857-s001.pdf-96-BST1
Genes (64): ADAM19, ADGRG6, ADGRL3, ALDH8A1, ARSB, CCKAR, CD180, CDK7, CLK4, CMYA5, CXCL11, CXCL5, ENAM, ENPP1, ESR1, F2R, FER, FST, FSTL5, GABRA4, GABRA6, GABRG2, GDF9, HAPLN1, HGFAC, HTN1, HTR4, JCHAIN, KLHL3, LEAP2, LVRN, MAK, MUC7, NEIL3, NPM1, OPRM1, PLG, PPIL4, PREP, PTGER4, RGS12, RXFP1, SCRG1, SELENOP, SLC10A4, SLC16A10, SLC4A4, SLC4A9, SMN1, SMOC2, SMPD2, SPINK1, SPINK6, STK32A, SULT1B1, SYNJ2, TAAR8, TARS1, TERT, TLR3, TRIM36, TRIM7, TRIML1, TXK

Column: BRB3-15-e70857-s001.pdf-97-TUBB2A
Genes (63): AEBP1, BLK, BMP5, BRAF, BTN3A1, BTN3A3, CACNA2D1, CCN3, CHRM2, CNR1, COL26A1, COL28A1, CRISP3, DDC, EIF4H, EYS, FDFT1, GHRHR, GPR37, GSTA4, H4C11, HDAC9, HFE, HLA-DRB1, HLA-DRB5, HSPB1, HTR5A, KBTBD2, KCNK16, KLHL7, LY6D, MTCH1, NOD1, OPN1SW, OR2A12, OR2A14, OR2A25, OR2A5, OR2F1, OR6B1, PARP12, PGBD1, PGC, PON3, PSMB8, PTK7, PTN, PTPN12, RAMP3, RELN, SEMA3A, SFRP4, SLC12A9, SLC25A13, SLC33A2, SLC4A2, SOSTDC1, SRPK1, TNFRSF10B, TRIM4, TRRAP, VEGFA, VGF

Column: BRB3-15-e70857-s001.pdf-98-LOXL2
Genes (63): ABCA2, ADAM7, ADGRA2, AKR7A2, ALDH9A1, ATP13A2, B4GALT1, BCL2L15, BSPRY, CD46, CD53, CD72, CDA, CDK20, CFHR3, CFHR4, CNGB3, CTSS, DAPK1, DEFA1, DEFA1B, DKK4, DUSP4, EHMT1, FCGR3A, FLVCR1, FMO2, FMOD, FNTA, GABBR2, HNF4G, HSPA5, IL7, JAK2, KCNN3, MBOAT4, NDOR1, NR5A2, OLFM3, OR13C3, OR1J1, OR1L6, OVGP1, PBK, PCSK5, PDCD1LG2, PINK1, PLAA, PLIN2, PRKDC, PTAR1, PTGDS, PTPN14, RLN1, SLAMF7, SLC25A51, SLC2A8, SLC60A1, SRM, STKLD1, TNNT2, TRPM6, WNK2

Column: BRB3-15-e70857-s001.pdf-99-EPHA8
Genes (61): ACTN2, AKR1C2, ALDH1L2, BAMBI, CASP7, CCDC3, CHID1, CHRNA10, CTBS, DEAF1, DHCR7, DKK1, DKK3, DUSP16, EPHA10, FJX1, GAL, GPR152, GPR153, GREM2, GRIK4, GSTO1, GSTO2, H6PD, HCAR3, HEPHL1, HRAS, INS-IGF2, KCNK4, KCNMA1, KMO, LIPA, MAP3K6, MCOLN3, MINPP1, NEGR1, NMT2, NTM, OR14A16, OR1C1, OR51B5, OR51C1, OR51E2, OR52B4, OR52I1, OR52K2, OR56B4, PGA3, PODN, PPIE, PTGER3, SERPING1, SFTPA2, SLC17A6, SLC37A4, SLC5A9, SLC6A5, TH, TLR5, TM2D1, TRIM22

Column: BRB3-15-e70857-s001.pdf-100-HEBP1
Genes (61): ADAMTS20, ANXA2, APAF1, BBS2, BLM, C16orf89, C1QTNF9B, CD4, CDK10, CES1, CHMP1A, CHRFAM7A, CHRM5, CYP1A1, DCN, DCT, DHRS12, DHRS4, DHRS4L2, DHRS7, DIO3, EARS2, FLT3, FZD10, GABRG3, GPR176, GPR65, GSTZ1, HMGB1, HSDL1, IGFALS, KARS1, KCNA1, KCNJ12, KRT8, LTA4H, LTK, MFGE8, OR11H7, OR6C3, P2RX5, PCSK6, PEAK1, PLBD1, PLCG2, PRIM1, PTGR2, PYROXD1, SERPINA12, SERPINF1, SHISA2, SLC22A31, SLC6A4, SLC9D1, SORD, SULT1A1, THSD4, TPH2, TXNDC11, VASH1, VAT1L

Column: BRB3-15-e70857-s001.pdf-101-CCL13
Genes (63): ABCA6, ABHD12, ADAM33, ADGRE2, AKT2, AMH, ANGPT4, APOB, ATP2A3, AVP, BOK, CD300C, CDKL4, CEACAM8, CHGB, CLEC4M, COL4A3, CYB5D2, CYP26B1, CYP4F8, DUSP3, ELSPBP1, EPX, FKBP1A, FRZB, GALP, GDF1, GPD2, GUCY2D, HMSD, IGFBP4, KCNF1, KCNJ2, KLK7, MAP3K20, MAPT, MC5R, NOTCH3, NPEPPS, OR4D2, OR6B3, P2RY11, PECR, PLCB1, PLGLB1, PPIL3, PRKCA, PRPSAP1, PTH2, PTPRH, PTPRT, RASGRP3, RNPEPL1, RSPO4, SCPEP1, SIGLEC12, SIGLEC6, SLC9A8, SOD1, SULT1C2, THNSL2, TMX4, TNFSF13

Column: BRB3-15-e70857-s001.pdf-102-KCNE1
Genes (63): ABCC5, ACR, ADGRA3, ATP1B3, BDH1, BDH2, BMP2K, C1QTNF6, CACNG2, CCN2, CD83, CDK19, CDKL2, CNTN4, CSPG5, DRD1, ECE2, FGFR4, GGT5, GRID2, GRK7, GUCY1B1, H4C8, HTR1F, ICOSLG, IL12A, ITGA9, ITK, KBTBD12, LSS, MAPK12, MCHR1, MFSD8, NAAA, NMBR, NPY2R, NPY5R, OCLN, OXNAD1, PDGFRA, PIK3IP1, PKDREJ, PLA2G12A, PRLR, RFPL2, RXRB, SCGB3A1, SCUBE1, SGK1, SLC12A8, SLC25A26, SLC7A14, SLC9B1, SLC9C1, SPOCK1, SULT4A1, SV2C, TACR3, THPO, TMPRSS3, TNIK, TXNRD2, UGT2B4

Column: BRB3-15-e70857-s001.pdf-103-HSD17B8
Genes (63): ADAM9, ADCY8, ADHFE1, ADRA1A, CCL24, CCN4, CD36, CEL, COL22A1, COL9A1, CRAT, CTHRC1, CYP3A5, DEFB1, DNAJA1, DUSP26, ENDOG, EPHA7, EPHB6, FREM1, GDF6, GGH, GPNMB, GSTA1, HGF, HSDL2, IFNA21, KBTBD11, KCNB2, KCNT1, KLHL32, LINGO2, LY86, MAMDC2, NPY, NR6A1, OR1N1, OR2A2, PPIL1, PTPRN2, RAMP2, RIPK2, RSPO2, SLC18A1, SLC1A1, SLC25A37, SLC25A40, SLC71A2, SNAP23, SQLE, STK17A, STYXL1, TEK, TGM1, THOP1, TOP1MT, TRPM3, TRPV6, TSSK4, TSTD2, VIPR2, VWC2, WIF1

Column: BRB3-15-e70857-s001.pdf-104-PLCD4
Genes (63): ABCC11, ABCG2, ADAM12, ADAMTS13, ADRB2, AGR3, AKR1B1, AMD1, ATP12A, BRD4, C1QA, C1QB, CAMK4, CCL25, CD9, CNTNAP4, CYP51A1, DZANK1, FCER1A, FGFR2, FKBP5, GHRH, GP1BA, GP1BB, GPR148, IFNB1, IL5, KCNAB1, KCNJ5, KCNV2, LAMA1, LAP3, NEK7, NLRP3, NPTX2, OR10G7, OR2T12, OR4Q3, OR51M1, PDIA3, PKN1, PRKCQ, PRR4, PTP4A3, PTPN5, PTPRR, QSOX2, RYR1, S100A7, SCP2, SENP7, SF3B3, SLC22A10, SLC27A1, SLC2A11, SLIT1, SRD5A1, TNC, TNFRSF19, TRIM16, TUFT1, USP47, VN1R1

Column: BRB3-15-e70857-s001.pdf-105-FKBP3
Genes (57): ABCG5, ADAMTS17, AKR1B10, APOD, ATP13A4, ATP7B, C1QC, C1R, CAMK1, CLPSL2, CPD, DOT1L, DPP7, ENGASE, FAM3C, FCGRT, FGF17, FGFBP1, GPR25, GRIN3A, HSD17B4, ICAM1, IHH, INSL3, ITGA3, KCNT2, KLHL27, LGALS1, LTBP2, MANF, MELTF, MFNG, MMP23B, MMP25, NPFFR2, NRG4, NTN1, OR13J1, OR4F17, OR5K2, PKD2, PPIC, PPOX, PRH2, PSMA3, RET, SCD5, SELP, SERPINB9, SLC22A5, SLC25A18, SLC7A4, SLCO2A1, SLURP1, TMED9, TNFRSF13C, WNT10B

Column: BRB3-15-e70857-s001.pdf-106-Druggable_gene
Genes (58): ACP5, APCS, ASPN, BCAN, BPI, CBR3, CEL, COL15A1, CTSS, DLK1, EPHB2, ESAM, FAS, FCGR2B, GSTP1, GZMB, HP, HSP90B1, ICOSLG, IGFBP7, IL16, IL6R, IL6ST, KYNU, LAMB1, LILRB2, LILRB5, MAPK13, MLN, MMP12, MPO, OAS1, PCOLCE2, PDGFD, PDGFRB, PLAU, PLG, POGLUT1, PTGDS, PTGR1, PTN, PYGL, QDPR, QSOX1, RETN, ROR1, RSPO3, SCARA5, SCG3, SEMA4D, SERPINA10, SIRPG, SMOC1, TNFRSF1B, TNFRSF6B, TXNDC5, VEGFC, XCL1

Column: BRB3-15-e70857-s001.pdf-107-MMP9
Genes (63): ACP1, AGRP, APOE, ATP1B2, C1QTNF5, CA6, CAPN2, CAT, CCL3, CD55, CGA, CNTFR, COL6A1, CPM, CRHBP, CRISPLD2, CSF2RB, CTSB, CTSH, EGF, EMILIN3, EPHA1, F10, FABP1, FAS, FCRL3, FLRT2, GNRH2, GPC5, GZMB, HGF, HPGDS, IDO1, IFNAR1, IGFBP3, IL12B, IL7R, ISLR2, LHB, LILRA5, LRIG3, LRPAP1, LY9, MATN4, MBL2, NELL1, NQO1, NQO2, NTN4, PATE4, PDIA5, PF4V1, PI3, RET, RNASE2, RNASE4, RPN1, SERPINF2, SERPING1, SOD3, THBS2, TNFSF12, VEGFA

Column: BRB3-15-e70857-s001.pdf-108-SERPINF1
Genes (61): APOA5, APOF, APOL1, ASIP, BPIFB1, CCL16, CCL22, CCL25, CCL7, CCL8, CCN3, CCNH, CD200R1, CHL1, CHST9, CNTNAP2, COCH, COL18A1, CPZ, CST6, CTSZ, CXCL11, DEFB104A, DKK3, EBI3, ENTPD1, FCN1, FCRL4, GPNMB, GPX7, GZMM, IL11RA, IL15RA, IL18R1, KLK11, KLK8, LGALS9, LILRB2, LYZ, MANBA, MFGE8, MYORG, NCR3, NRP1, PCOLCE, PCSK7, POSTN, QSOX2, RELT, SEMA3C, SEMA3E, SERPINF1, SFRP1, SIRPB1, SNCA, SPINT2, SPINT3, SPOCK2, THSD1, TLR4, WFIKKN2

Column: BRB3-15-e70857-s001.pdf-109-KLK8
Genes (62): ADAM23, AHSG, AKR1A1, AKR1B1, AMY1A, ANGPTL1, APOM, B4GALT1, C1QC, CA3, CBR1, CCL3L1, CCN4, CD48, CD59, CFB, CFH, CGA, CLPS, COL11A2, CPB1, CREG1, CRISP2, CRP, CST7, CTRB1, CXCL1, DKK1, F10, FCER2, FCGR2A, FCGR3B, GP1BA, GSTA1, H6PD, HLA-DQA2, ICAM1, IGF2R, IGLL1, IL1RN, ISG15, ITIH1, LCT, LTF, MSMB, NCAM1, NPPB, PAM, PENK, PGLYRP1, PLA2G2A, PLXNC1, PRSS2, PTHLH, RNASE1, SAA1, SELP, SERPINE2, TCN1, TFF1, UGT1A6, VEGFA

Column: BRB3-15-e70857-s001.pdf-110-TCN2
Genes (57): AGER, AKR1C1, ALCAM, ALDH3A1, BCAM, BST1, CBLN1, CCL23, CD33, CHI3L1, CHIT1, CNTN2, CX3CL1, DEFB1, DPT, FAM3B, FCN2, FGF7, FLT4, FSTL1, GNLY, GPC1, GPNMB, GRN, GSTO1, GZMK, IL15RA, IL18R1, IL1R2, IL33R, IL5RA, KDR, KLK7, LAMC2, LEPR, LILRA4, LPO, MFAP2, NAAA, NID2, NOG, PCSK1, PLA2R1, PPT1, PRCP, PRTN3, SERPINA4, SIRPA, SPARCL1, SPINK2, ST3GAL1, TEK, TIE1, TNC, TNFAIP6, TNXB, TPSB2

Column: BRB3-15-e70857-s001.pdf-111-TGFBI
Genes (61): ADAMTS13, ADGRF5, ART4, CA10, CACNA2D3, CBLN4, CCL14, CCL17, CD109, CD177, CDNF, CFHR5, CHRDL2, CHST11, CNTN4, CPXM1, CST6, CXCL16, ENPP7, ERAP2, ESAM, FAM20A, FCRL6, FRZB, GDF15, GGH, IL12RB2, IL17RA, IL17RB, IL1RAP, IL36R, ITIH5, LILRA6, LILRB1, LIPN, LRRN1, MIA, NPW, OBP2B, PDCD1LG2, PRSS22, REG4, RELT, RNASE6, RTN4R, SECTM1, SEMA3G, SERPINA12, SIGLEC12, SLAMF6, SLAMF7, SMPDL3A, SPINK6, SPOCK3, TAPBPL, TIMP4, TREM1, UCMA, VIT, VSIR, VWC2

Column: BRB3-15-e70857-s001.pdf-112-ERAP1
Genes (25): ADA2, ADAMTS5, CD209, CD300A, CFI, CLEC11A, CPA4, DPP7, EDAR, ENPP5, FKBP7, GALP, KLK12, KLK14, MAN2B2, MRC2, NTNG1, PPIE, PPIL1, PTGFRN, RRM2B, SELL, SERPINA10, SIGLEC7, SIGLEC9

Column: BRB3-15-e70857-s001.pdf-113-Druggable_gene
Genes (62): ABCA5, ABCB9, ABCC8, AKR1B1, AKR7A3, ALDH18A1, ALDH2, ALDH5A1, APOH, ARSB, ATG4B, ATIC, BCAN, BCAT1, CA8, CALU, CAT, CBR1, CBR3, CD274, CPT1A, CYP4F11, DHODH, DPP10, ERAP2, GALC, GBA2, GPX1, GSTM3, HHATL, HNMT, HSD17B12, IMPA1, INPP5E, KCNJ9, LARS1, LARS2, LNPEP, LRPAP1, ME1, MECR, MGMT, MIPEP, MLYCD, MPI, NUCB2, P2RX7, PDF, PLD2, PRKCB, PTPN18, PYGB, S100A13, S100B, SCRG1, SLC2A11, SLC7A11, STAT6, TPMT, UCHL3, ULK3, UMPS

Column: BRB3-15-e70857-s001.pdf-114-SENP8
Genes (65): ACE, ACP6, AKR1A1, AKR7A2, ALCAM, ALDH16A1, ARSA, BBOX1, BHMT, CAMKK1, CBR4, CDA, CDC42BPA, COQ6, CPT2, CRTAC1, CTSB, DPP7, EARS2, ECM1, EIF2AK4, ENPP6, ERAP1, FAS, FBP1, GAA, GANAB, GFM2, GGH, GPX4, GSTT2B, GSTZ1, HLA-B, IGFBP7, ITGA6, LACTB, LGALS3, LMAN1, LMCD1, MELTF, MIF, MTAP, NTM, PEPD, PLCG1, PON1, PPAT, PPID, PPOX, PSEN1, PSMB4, PTGR1, PTGR3, RNPEP, RRM2B, SHPK, SLC16A7, SLC25A12, SLC6A17, SLC7A8, SOD3, TKT, TRAP1, TRPV2, YARS2

Column: BRB3-15-e70857-s001.pdf-115-FDPS
Genes (65): ABCG2, ADH5, ATP1B3, BDH1, BDH2, BTN2A1, BTN3A3, CAPN2, CD82, CES1, CRYZ, CYB5R3, DAGLB, DECR2, DHRS1, DHRS7, DUSP19, EPHX1, EPHX2, EXOG, FOLH1, GFM1, GPNMB, GRID1, GSTM1, GSTM2, GSTM4, GSTM5, GSTP1, HEBP1, HSDL2, KHK, LSS, MAN2B2, MAN2C1, MPZ, MTRR, NAXE, NEK4, NENF, NQO2, OXNAD1, OXSR1, PCYOX1, PCYOX1L, PDIA4, PLSCR1, POGLUT1, PON2, PPIL3, PRKCD, QPCT, RECQL, SERPINB9, SIRPA, SLC25A13, SLC25A24, SLC25A32, SPRYD4, THBS4, TP53I3, TSTD1, TXN, TXNRD1, WWOX

Column: BRB3-15-e70857-s001.pdf-116-ADHFE1
Genes (65): ABCB8, ADA, ADK, ALDH1A3, ALDH1B1, ALDH4A1, AMPD3, APRT, BCL2L13, BOLA1, BPHL, CA4, CAMKK2, CASP9, CD200, CD38, CDH13, CEP41, CHL1, COMT, COMTD1, CTSH, DCK, DCPS, DECR1, DHRS4, DUSP23, FAAH, FABP1, FUCA2, GART, GLB1, GLO1, GLRX3, GSS, GSTO1, HAGH, HDGF, JAM2, MGST1, NAAA, NQO1, NT5E, PDE1B, PDE4C, PI16, PLSCR4, PPIL1, PRKCA, PRKG1, PRTFDC1, PTGR2, PYGM, SERPINB8, SLC15A2, SLC25A15, SOD2, SULT1A1, SV2C, THNSL2, TRIM25, TRIM65, TYK2, VWA5A, WARS2

Column: BRB3-15-e70857-s001.pdf-117-CFHR1
Genes (5): ABHD12, ACP1, ALDH9A1, HSD17B4, MVD
